Paper: PMC11318304
Source: Rummagene, which extracts columns of genes from supplementary tables. Genes are given as human symbols even where the study used another organism, and not in the table's order.

Column: 40364_2024_632_MOESM3_ESM.xlsx-TableS1-Table_S1_Differentially_expressed_genes_in_each_cluster
Genes (2134): DEK, TMBIM1, RSAD2, PODXL, APMAP, WDR86, PDZK1IP1, ZNF146, NME7, CAPN2, CHORDC1, APLP1, SCEL, F11R, COLGALT1, PMP22, EID2, ZFP36L1, RDH10, POLR2L, TMEM141, CHMP2A, SMAD6, SF3B4, PEPD, EIF5, DGLUCY, PLSCR1, CIRBP, CNFN, RIPK2, ADAM12, SLC26A9, SYNGR2, ST14, CFH, HLA-DQA2, SELENON, DDT, LAP3, PFKFB4, RAB4A, S100A7, BNIP3L, GPRC5A, CKLF, FCER1G, LRIG1, VTCN1, NBL1, FZD1, GOLGA8B, FNDC1, STAT1, PTGS1, ADAMTS1, MYLK, C1orf116, SAA1, PFDN6, TMEM98, FDPS, LAMB3, RPL38, PKP3, KIFC2, CLDN3, GSPT1, SRSF2, RNASET2, APOE, SULF1, PLK1, ATP5PD, MUC16, CDR2L, RPL37, NUCKS1, MARVELD1, GNG11, LRATD1, FBLIM1, LXN, L1CAM, MMP19, CDH1, KRT80, NOL7, ANKRD37, TGFB1, NOTCH3, ADAMTS10, TCN2, NPTN, NR4A1, BAX, IFNGR1, CXCL9, H2AC25, HCLS1, MX2, ECH1, MUC1, FGFR2, SLC38A2, SEC11C, DIO1, FTL, C2, INPPL1, GNAI2, FOXP4, S100A10, SERPINB2, TSPAN7, DLGAP5, EEF1A2, APOL1, SYNE2, HEY2, EIF3L, DNAJC19, COL10A1, LYZ, CXorf38, AOC1, EFEMP2, MT-ND6, TPM1, SDC3, ANGPTL4, ASPHD1, INTS11, RPS27A, BTG2, SERPINE2, TRIM27, HMGB2, ATP5PO, PRPS2, ENO2, CDC42EP4, CCDC80, SPCS3, RNF181, ATP5MG, MXRA5, MGST3, FCGR3A, ITGAV, IRX3, ZNF692, HSPA1B, TNNC1, MAL, KCNMA1, ATP9A, SNRPD1, MLF2, SSNA1, MARCO, COL5A2, PODN, EEF2, S100A13, ANXA2, TRIM44, STC1, ATP5MC1, PKM, PGAM1, HEXB, HIGD2A, SLIT3, DOK5, KIAA1217, APP, NFKBIZ, COX7A1, NDC1, CTSZ, SYNPO, LMCD1, SPINT1, SHMT2, NOP56, GMFG, CD2, IFI6, LSR, ADAM8, PABPC1, ERO1A, BRI3, CP, CTAG2, ARHGDIB, DNAJB4, CDKN1C, WDR26, PKD1, CXCR4, NME3, PIM1, FXYD6, SLPI, LAMA3, COL11A1, GDI1, CCNL1, NTHL1, GALNT1, ZFP36L2, PIEZO1, TGFA, PLPP1, CDK1, AKR1C3, SIRT5, IFIT1, CLIC3, TMEM132A, HSBP1, LRG1, GPT, ZNF358, CD55, TGFBI, ADAMTS14, NTS, H1-10, CD36, CYP51A1, RPL30, IFITM2, ECE1, FCGRT, OAS3, UCP2, RESF1, CD59, ITGA11, TRIB2, LUC7L3, AHSA1, SARNP, RASSF7, DAPL1, BTG1, LRRC75A, LPAR3, SLC3A2, LMO4, AHNAK, DUSP1, MST1R, VCAM1, TAP1, TMEM147, MYL9, DUSP5, PIGR, KCTD12, TCF4, CCL3L1, LMNA, EGFL7, FGF18, UCKL1, RPS18, TGFB1I1, USP7, NXT2, FAM199X, CCL2, PNPT1, CD79A, SHFL, IL32, RPL31, FRAS1, TNFRSF6B, PTTG1IP, BCAR3, PEBP1, MFAP4, DDX5, LIMS2, DERL3, CALU, COL3A1, PERP, SLC25A39, KAT8, VIM, BIK, HINT1, SEC61G, MYO15B, OCIAD2, WASHC1, RBIS, GGCT, PLXNA1, RABL6, PLAU, GJA1, LCP1, TMEM119, H2AZ1, LTBP3, TAMALIN, TRAM1, DES, RCAN1, TRIM17, KIF2C, GLIPR2, TMC4, MAGOH, CMPK2, COPG1, CDK5RAP3, SNCB, RBM42, TMEM14C, IFT25, NME1, MCOLN2, ELL2, AIFM1, AK4, NDUFA6, PDLIM2, LOX, MRPS18B, SAMD4B, PEA15, SEMA3C, LAMC1, CSE1L, MDH1, MT3, RBBP4, CCL3, OTUD1, BDH1, PLAAT2, MARCKSL1, IRS2, STARD7, SLC19A3, SLC43A3, PHLDA3, RNF114, ITGA2, MYC, MFAP5, CPXM1, RPS6, CLDN19, ARAP1, OLFML3, OGN, PTK7, THEMIS2, AVPI1, GTF3C6, C8orf33, MMP2, TMEM183A, ZNF469, BCAT1, PDGFC, CTBP1, CSRNP1, IDH1, MYL11, SFRP2, COX6B1, SPATS2L, RPL22L1, EGFL6, HMGN3, ZNF217, ZSCAN31, OFD1, COL6A3, MX1, ERRFI1, APOLD1, CCNB1, CCL11, PFDN4, RPS4X, P4HA1, SOX17, SERPINA3, SPSB3, ACTA2, HEG1, URI1, CDKN1A, RARRES1, XPR1, PCBP4, TNFAIP2, CXCL12, MT-ND4, HSPH1, IFIH1, SDCCAG8, MT2A, HMGN1, CTNNB1, ELAPOR1, RPL18, WRNIP1, COL4A1, ATP5MJ, TMPRSS3, PLVAP, CD68, SECTM1, NUB1, IDH2, OCIAD1, SMTN, WFDC2, ESAM, C1QTNF6, MT-CO3, CAVIN1, CUL1, RSRP1, MRPL21, DKK3, COA5, CERCAM, WDR45, CDC42EP1, KDM3A, COX7A2, RPL9, ZFP36, NPM1, LUC7L2, COMP, ISG15, CTPS2, IFIT3, FLOT1, CCNK, SPRY1, BLVRB, TARBP1, ITM2B, CA2, RCN1, MRPS26, INHBB, C18orf32, PFDN2, EGLN3, XPO1, FAM20A, BCL6, NCAPD2, GALNT6, BHLHE40, IFI35, ITGB1, COXFA4L2, ATP5F1B, KLK8, COL8A1, RPS21, UNC13D, ATF4, CALM1, CAPZB, CFB, NEO1, IGFBP4, CADM3, SHISA5, ICAM1, RTP4, IFITM1, ACOT9, CYP1B1, ANKRD10, POMP, SCRIB, KLK6, HADH, S100A14, CKB, LMOD1, PEG10, SPACA6, IFI44L, APRT, BGN, TNNT1, SERPINA1, NDUFAF4, IMMP1L, UBE2L3, SYNC, SQLE, C1QTNF1, NME2, PDLIM3, RAMP3, GNLY, CXCL6, ALPL, PHPT1, LAMP1, MEDAG, EIF3E, ADAMTS4, MXRA7, ENSA, FCGR2A, EIF4EBP1, POLR2K, UBD, TPX2, CHI3L1, TXNDC11, AMY2B, RGS2, LIMS1, RPS27L, H1-0, FXYD3, SEMA3A, COL13A1, CDH5, OXTR, MFGE8, FMC1, IL1RN, THY1, AP1S2, MMP7, LYPD6B, TNXB, COL16A1, TTYH3, GANAB, RPSA, APOC1, CX3CL1, TMSB4X, IQCK, ZFAND5, LCN2, JCHAIN, GPM6B, TXNDC17, PNISR, MAN2B1, ZBTB10, ERGIC1, IGFBP6, PDIA4, NHP2, PSMD8, RBMXL1, KREMEN2, CLDN6, ATP5F1A, RHOB, NR4A2, TMEM59, PTMS, IER2, C20orf204, CAPN13, CTHRC1, NFKBIA, VDAC3, NID2, FADS2, LIMD2, GYPC, VNN1, GPR15LG, MT1M, UBE2S, XYLT2, PLAC9, MMP14, SMDT1, MYO9B, MT-CYB, CFI, ACO2, H2AJ, PWWP2B, CCT5, TCEAL9, ALPP, NKG7, SLC7A5, MRPS16, ASPN, C17orf67, SPTAN1, COLEC11, SOD2, KRT17, TCEAL3, RRM2, MCM3, IGFBP2, PCOLCE, SPON2, THRAP3, HERPUD1, EPSTI1, ELN, RIGI, ALDOA, CRISP2, HIGD1A, LAMTOR4, HYAL2, TMEM204, IL1R1, UQCRH, NUSAP1, HNRNPH1, CD52, RBM6, RNF216, UQCRB, TFPT, TM7SF2, INMT, RHPN2, SCD, WNT7A, NDUFB2, SPOCK2, STC2, ILF2, PLOD1, GRN, PGAM2, TSPAN1, FURIN, CLIC6, C1QTNF12, RPL17, ECT2, FLNB, RPL26, GLUL, YPEL3, MT1E, NDUFA1, STOM, MUC5B, COL18A1, MMACHC, DAG1, NDUFA12, RNF187, FZD5, TNFRSF12A, ETV7, CEBPD, KDELR2, IDI1, SGPP2, FBLN2, HLA-G, ASS1, NENF, COX5B, FUBP1, ELOC, FBL, GPC1, RPS19BP1, TUBB4B, NINJ1, MCL1, TRA2A, MMP1, PPP1R16A, NXPH4, C19orf53, DEFB1, VPS13D, P3H3, PCBD1, DCN, HILPDA, ZYX, CLEC2B, SPTBN1, HMGCS1, NFKBIE, EVA1B, ARHGDIA, PTPRF, BMP1, DEDD2, CXCL10, NREP, PGK1, SLIRP, FCGBP, ATP6V0C, PCLAF, TSPAN12, SAMD9, EIF3M, HSD11B1, NIBAN2, RPL5, CEMIP, C1orf167, MT-ND4L, CSRP2, SH3BGRL3, UBE2T, RAE1, RBM17, DNAJB1, ACADVL, PPP1R15B, ANLN, GPX3, GJA4, FGGY, CD81, UBB, NUCB1, HLA-DRB1, NPEPPS, NASP, PHLDA1, RHBDF2, CENPA, PSMC1, TIMM13, PSENEN, GRAMD2B, SERPINB1, CLU, BTG3, POP4, WT1, SEC61A1, ABHD17C, MICOS13, DSP, CD83, DDX6, DNAJA4, SDC1, NTN4, PI3, CXCL17, RPS12, C19orf33, CCNL2, TIMM50, PILRB, RPS13, ECSCR, DYNLL2, PHLDA2, RNF39, HNRNPA3, PDAP1, FSCN1, PECAM1, MUC20, ANXA1, IER5, CLIC1, SHF, DIPK1B, C1orf122, SPDEF, SUGCT, NHERF2, PFKP, BEX3, PXN, LRP8, RND3, MRPS18A, MT1X, COL4A2, AGRN, PSMC4, H3-3A, ITGB2, SLIT2, STMN1, C1orf56, CD3D, CYP2S1, PTPRC, NR2F2, ADIRF, HOXD1, LAMP3, DCBLD2, XAF1, CTSC, NUDT5, TRMT112, FYTTD1, PROSER2, EIF3K, TSPAN4, ARL6IP1, RPS26, HIPK3, SERPINH1, F3, SKIL, TNS1, EPHB3, SMAD2, GGCX, DPY30, CYP4B1, ETS2, CTSD, FKBP1A, AKT2, ANGPTL2, CD47, DHRS3, FMNL2, DDR1, KRT6A, DHCR7, ZNF83, RPL23A, RGS3, SMPD4, ADAMTS9, BEX4, FUT8, VKORC1, EPRS1, ADI1, HSPA1A, EIF2AK2, CCL20, BCL2A1, IGFL2, ZMYND8, ATP6V1B1, HSD17B14, IGFBP7, SMC4, DPEP1, RBBP7, IFI16, PRSS22, MXRA8, SCGB1D2, PRG4, NQO1, RCN2, CLDN1, TECR, SCX, EYA2, BCAT2, PIK3C2B, MT-ATP8, AARS1, FBXW5, FLT1, GPX4, BACE2, KPNA2, POU5F1, SLCO2A1, SLC25A4, RBP1, CHID1, FCGR2B, SLAMF7, TCIM, RUNX1, NT5C3A, SMOC2, SLC2A1, CITED2, MIB2, B4GALT2, ACTN1, RAB31, SELENBP1, PSAT1, MZT1, LAMB2, FABP6, NELFE, PIM3, PHC2, LGALS3, LAGE3, PAGE2B, TPD52L1, A2M, TIAM1, FNTA, CD177, PTN, HES4, CPXM2, PNOC, SCARF2, PHKG1, NCF1, MZB1, TP53, KMT2B, PRKX, NMB, DYSF, CXCL3, EPS8L2, CLCN7, NDUFB3, HSP90AB1, ENC1, LAPTM5, RPS7, SNU13, CNPY2, SLC44A2, TAP2, TMEM100, CSF3R, ARMCX3, LYPD1, ATP5PB, ACOT13, HMGA1, NAPRT, HTR3A, OLFML2A, HSPA9, CSNK2B, C11orf96, SF3B6, UGCG, NPAS2, RPL24, DROSHA, KLK11, PRR20G, ALDH1A3, EGLN2, MT-ND1, CLIC5, MAGEC2, CTSL, LSM4, IFI27, ABCA13, SMARCD3, IRF2BPL, CD9, TP53BP2, WDR81, EIF1, PPDPF, KRT8, CMTM6, BCL3, CAPG, PDGFRA, PKHD1L1, KCNE3, TRIB1, IMPDH2, CCDC6, TNFAIP3, CALD1, PLAAT3, CTSS, NR1D1, PGGHG, CCDC14, PLOD2, EFNB1, GLI4, ST6GALNAC1, LRATD2, HLA-C, RPL27, PDIA6, NDRG2, CXCL14, MGST1, KIFC3, CCDC71L, RNF213, GPC4, PLEKHM1, MIIP, TRIM28, PMEPA1, TMA7, THAP8, CRABP2, GBP4, ZNF503, RPN1, RPS8, RARRES2, CDC25B, NAMPT, AK2, WNT11, WARS1, ENG, DHRS9, CHPF, FXYD5, RGS10, NISCH, ENO1, ITGB6, IRF2BP2, HBB, PLXDC1, PGRMC1, PALM, DTX3L, CDH6, HNRNPU, RFLNA, HP, CXCL1, NDUFS6, NDUFB5, MT1F, PSME2, RRP36, ST6GAL1, NSMF, EEIG1, SUPT5H, CALCRL, PTP4A3, RIPK4, PTGS2, MICOS10, MRPS6, HSP90AA1, NID1, TNFSF13, OBP2A, S100A11, ITGB5, MMP12, TYMP, TSTD1, SUSD4, IFIT2, SYNPO2, SCNN1A, PCED1A, CDCA3, SLC34A2, VAT1, RHEX, SORBS3, DHCR24, TP53INP1, CLDN7, GABARAP, CD93, DBI, FOLR3, TNFRSF21, F13A1, PAGE2, GNPTG, RNASE1, FMOD, SCGB2A1, RBCK1, MMP9, CCDC152, CXCL8, BAIAP2, FABP5, IL15, CMTM3, BOLA3, TIMMDC1, EMP3, ZNF317, BTNL9, MAP3K12, SEMA3F, SLC11A1, PRPF19, CD53, CAV1, RPS16, HLA-DPB1, MSLN, DEXI, EEF1E1, TXNDC5, MAT2B, SLC1A5, COL14A1, EPHX1, CYB5R1, CLDN10, PDK1, ATP2A3, LDHA, OAS1, MT-ND3, ARMCX6, PTGDS, ANXA3, CRABP1, CPE, SQSTM1, NXNL2, GCSH, LAMP5, CD151, OAS2, GATC, PPP4R3A, LARP1, NMU, CCL4, PLTP, UQCR10, OASL, ZNF428, TMPRSS4, PLK2, MROH6, PARP14, DPP7, GAPDH, TNNI3, IER3, ASAP3, CITED1, C6orf62, S100A8, EFEMP1, COPZ2, GDF15, HOXB2, MEIS1, FAM162A, LEMD1, PHGDH, C1R, VAMP5, MAT2A, TNC, RABAC1, JSRP1, SUMF2, IL1B, CRIP1, LBH, AQP5, OSR1, C7, LGALS3BP, COL1A2, SFRP4, PSMB9, SAMHD1, MSX1, EIF5A, STT3B, MAFK, HCFC1R1, AEBP1, SPC24, NUBP1, DMAP1, IL23A, RPL36A, SEPTIN2, UPP1, EIF4A1, SELENOT, VCAN, EPCAM, RPS10, CSF1R, NDUFC1, UBA7, ARGLU1, ID3, TXN, SERPINF1, ADGRA3, HS3ST1, SRSF3, SIPA1L3, CA12, MYH11, IFI30, FOSL1, APLNR, MED29, TIMP2, TLE5, TMC6, PDCD10, SOX4, TMED10, CS, WIPF1, RPS20, FKBP10, PAOX, TRAPPC5, RGS16, TMEM186, TOP2A, RHOU, MAP3K8, LAMC2, G0S2, TMEM256, GBP1, PRELP, TMEM176B, ID4, SAMD9L, LILRB4, SRSF6, GNL1, TFF3, HEBP2, SLC25A3, LOXL4, PFN1, ISOC2, CALM2, FSTL1, COMTD1, CDC16, ASRGL1, COL15A1, TIMELESS, AHNAK2, MSR1, CCNB2, CCND2, C1QC, TOMM6, MRC2, TOMM7, EXT1, KIFC1, ZFAND2A, WSB1, ARPC1A, TYROBP, SLC43A2, DEPP1, TFRC, TMEM14B, MT-CO1, TP53I13, CNN3, CD63, PABPN1, PAF1, CD44, STAT2, NDUFAF8, FKBP5, TOMM22, NPDC1, CSAG1, EGR1, PLCG2, ANTXR1, TNIP1, TNF, TPM2, MUC4, MT-ND5, SRP9, CST3, FSTL3, SFN, AZGP1, LY6G6C, NUAK2, SUB1, JMJD6, ADIPOR1, GRAMD1A, MMP15, TRIM69, CILP2, GNG5, COL12A1, FDCSP, ITGAX, MGAT1, CDC42EP5, VEGFB, ECHS1, CLDN16, REX1BD, NDRG1, KLF2, NSG1, GOT1, POLR2I, MYOF, EHD2, ACTN4, PLD3, WIPF3, SH3RF1, SNRPE, FOLR2, TREM2, RGS5, RBPMS, SST, WTIP, POU2AF1, MBD3, HSPD1, EGR2, S100A1, HNRNPH2, PDGFRB, ANPEP, KRT18, YWHAH, ATP1A1, ALOX5AP, COX6A1, XBP1, SKA2, HOMER3, PAM, SELENOO, S100A4, MT-ATP6, RIMKLB, CRYAB, RBM38, PCTP, ANAPC11, DLK1, BAG3, CD14, JUP, CHCHD10, RIOK3, THSD4, CD300A, ADGRA2, CHMP5, HSPA8, FAM20C, IRF7, PAXX, STON2, LOXL1, AMPD3, LYPD2, ARF4, LSM8, RCN3, ESPN, PTGIS, ELF3, PRRX1, LTBP2, MMP23B, EPPK1, RAI14, BLACAT1, TSC22D3, PARP12, TAF9B, SSC5D, RRBP1, PPP1R14B, NES, NRBP2, NNMT, C3, VMP1, RPL41, PTRHD1, SDC4, ZCCHC24, TINAGL1, PLEKHS1, AKT1S1, SULF2, HLA-DPA1, RGL2, PRDX3, IGF1R, ADAM10, SLCO4A1, EVL, SEPTIN11, VWF, HK2, NET1, RPL37A, TCF21, COXFA4L3, MAF, ATP1B1, COQ8A, COL6A6, BNIP3, PPP1R14A, NFKB2, CD99, FXR1, INTS3, PAEP, EIF5B, KLF5, FBN1, SLC12A8, SRP14, MAPK15, QPRT, RHOF, H2AX, TIMM8A, MYL12A, IFI27L2, SCARA3, KRT19, MMP11, ECM1, COX20, SMIM7, CCND1, MTFP1, UBE2L6, ATP5F1C, LTB, SLC16A3, ST6GALNAC6, SFRP1, RGCC, EPHA2, COA6, CAV2, FASN, ITPR3, POU2F3, RNF5, FAM3C, TMEM259, TOR1AIP2, NHSL3, SP100, ADM, TUBB6, KRT7, PA2G4, GLRX5, TC2N, SLC40A1, MARCKS, SPARC, BRPF3, PTX3, MT-ND2, JUNB, CCNE1, MBD6, MFAP2, RRAD, ACTG2, CNN2, PHLDB1, MET, QSOX1, MYDGF, SIRPA, NECTIN3, S100A9, AQP3, SLC50A1, MRPL33, AKR1C2, BCL11A, MAN1B1, HSPA5, SNRPF, APLP2, FKBP4, USP53, LRRTM1, EMCN, PER1, SVIL, LDHB, TUBA1A, SMIM26, RGS14, SORT1, DPYSL3, TACC3, CLDN4, KLF4, AQP1, LAPTM4B, TRA2B, SLC4A11, HNRNPL, COTL1, FOS, UBE3C, MGP, CEBPG, UBA2, PPP1R18, EFNA1, MALL, SDC2, RPL3, SRRM2, SH3YL1, DEGS2, SUN1, GBP3, CCL5, NPR1, DVL1, HSPA6, MIF, KDR, ABCA2, SPP1, RGS1, LAMA5, ID2, TRIB3, PDCD4, DDX39A, LAMB1, GGT5, SPINT2, FOXM1, KLF6, CHCHD2, CAPNS1, TAGLN, HNRNPF, TIMP1, HLA-DMB, MARCHF6, PSAP, MT1H, PTGES3, FLNA, DALRD3, CSRP1, CCDC3, PGM1, SDCBP, NDUFAB1, AGR2, ARSD, SNAI2, SLC6A8, PRMT1, NSD2, SRSF1, CACYBP, BICD1, KHDRBS3, RBM8A, NDUFA3, FHL2, SNRPC, CENPB, AADAC, GBP2, SREBF2, CD34, FXYD1, PFN2, TUBA1B, GADD45B, TPI1, SAT1, CRACR2B, NFIL3, ADGRL2, MVD, MRPL13, TSEN34, PDCD5, UQCC2, HSPB8, JADE2, AFMID, C1QA, PSMB6, CDCA5, LAIR1, SPG7, PDLIM1, COL5A1, KLHL24, PTTG1, ATP2B4, LFNG, TCEAL4, CDKN3, CAPS, SERINC2, IL7R, C1QB, BCAR1, SLC1A3, CLTB, HTRA1, HTRA3, MAL2, OR7G2, MSN, LDLR, FZD4, CCN4, THBS2, MLPH, CNBP, CARHSP1, RPL4, LOXL2, PRSS8, ELK3, MOB1A, MTMR12, ITGB8, TMEM92, ESR1, SEC61B, NDUFB9, NUCLEOLIN, MBOAT1, WNT4, GSN, ANO9, ENHO, MRPL2, ARMCX2, TFAP2A, ATP5IF1, CTSK, HDGF, FST, AXIN2, TMEM164, P3H1, CARD16, HDAC2, ARRDC2, SCGB1A1, GPNMB, ARFGAP1, FOXQ1, PRSS23, EDN2, EMP1, GAB2, HSPE1, TNFSF10, EDF1, MRPL4, SIGIRR, DUS1L, RNF7, REC8, ISG20, TCEAL8, TMEM160, RASD1, ADGRG1, KLF9, PSMA7, PALLD, DPYSL2, FAAP20, KRT16, ERBB2, JAG1, CITED4, KRT23, APOA1, CTSH, BST2, IGF2BP2, ARHGAP45, ITGA3, SELENOM, SERPING1, SH3D19, ANXA6, SERPINE1, LENG9, CD248, NOP53, SOX18, MLLT6, CLDN11, TUBB3, RPS23, OAF, LSM14A, TM4SF1, CHL1, COPB2, ADNP, LGR4, ESM1, MKI67, WAC, TMTC1, TMPO, TIMP3, PODNL1, CSKMT, ACP1, SEMA3B, PLAT, LGR6, GAS1, HSPG2, BEX2, RPS14, CLDN22, GATA6, CD109, HMOX1, GID8, MSMO1, ADRA2C, SNRNP70, CCL19, ZBED2, CD163, TDO2, MRPL51, ABTB1, ANGPT2, CSTA, PCCB, RNH1, ALKBH7, MED15, ATP5MC3, H1-2, CCN3, ITGA5, CD82, ANXA5, BAZ2A, DUSP10, TK1, USP18, ATP5MF, LRRC32, CDCP1, TFPI2, CCND3, MOV10, ELK4, GPI, PRNP, RNASEK, PARK7, IGFBP5, FAP, HELZ2, MT1G, HNRNPAB, BIRC5, ADGRF5, CFD, AIMP2, DUSP2, CDH11, B4GALT1, ASAP2, AIF1, BCAM, MEGF6, FKBP11, LIPH, TFAP2C, HSPB1, SLC25A5, KDELR1, PLIN2, KRT15, ARLN, ALCAM, CORO1A, ANKRD6, RPS15A, F2R, EPAS1, HID1, COL5A3, GAS6, RPS25, TBCB, TOMM20, CIAO2B, FABP3, WNK2, NUPR1, LRP1, SLC11A2, PRCP, PLEKHM2, ADGRL4, BCL2L1, BIRC3, CCN1, LGALS1, P4HA2, TACSTD2, PPA1, CCDC85B, SOD3, PCP4, MPPED2, APCDD1, C1QTNF3, PDCD6, IL4I1, NCOA7, CLEC11A, CTSF, SFPQ, HLA-DQA1, SAFB, CPB1, BEST1, DDX60, FN1, BASP1, SMIM3, THBS1, SLC15A3, DSG2, RPL36AL, SZRD1, VEGFA, NCOR2, YAP1, ISYNA1, LLGL2, NFATC4, RAB5B, CIITA, MRPL34, PLXNB1, CSF1, TPP1, TSPAN6, TMEM176A, PRDX4, UQCRFS1, PARP9, BSG, GBA2, ADISSP, PRKCI, ORM1, CTSB, OLFML2B, PLXNB2, DMKN, SLC2A5, COL6A2, ABCF1, PPP1CB, ABLIM1, SLC2A3, SSR4, SCGB1D1, ROMO1, DDX60L, IGFBP3, COL1A1, SLC2A4RG, COL6A1, CDKN2A, TMEM190, YIF1B, TUBB, CKS1B, GRIP2, TMEM158, TGFBR2, TNFRSF4, SPON1, SGK1, DCHS1, TNFRSF11B, JAK3, TNS2, METRN, SSBP3, PCNA, PPP1R15A, VWA1, IGF1, SNRPD3, LTBP4, POSTN, MEA1, KLHL12, IFI44, LAMA4, OST4, SNCG, RAB5IF, CYB5R3, TGM2, UPK3BL1, HPN, JUND, NRP2, COX17, GZMK, NRP1, LSP1, YWHAE, TNRC18, TRIM8, PKDCC, ID1, INHBA, AKAP19, HOPX, CCN2, EVA1A, DNAJA1, CENPW, HLA-DQB1, RHOT2, EFNB2, QPCT, SORL1, COX6C, MYO1B, STXBP6, CLTC, EMILIN1, PIM2, NDUFB4, PPL, CSTB, CXCL11, UQCRQ, CEBPB, RBX1, PHB1, ADAMTS2, PLAUR, MYL6B, HLA-F, DPT, MECOM, KCTD15, CRTAC1, IDO1, CXCL2, LSM5, CKAP4, FOLR1, MT-CO2, SP110, FBLN1, ARF6, MAGEA4, CTIF, JUN, FBXO32, RHOC, PAMR1, SOCS3, TBX2, TOMM5, GLDC, ITGB4, UBE2C, ISLR, CEP55, AK1, RABIF, ORMDL2, KLK10, PNRC1, CLDN5, SLC39A14, ETS1, EPS8L1, SPRY2, BOC, PLEKHO1, PARVA, PFKFB3, ITM2C, TSC22D1, SRGN, CKS2, PDLIM7, MME, HPGD, STAB1, FOSL2, NICOL1, MRPS12, CCL21, RPL10A, GJB2, IRF6, TAF11, INSIG2, MAPK13, PTPRG, ZC3H12A, TMEM258, MED10, EIF3D, MICAL3, SPARCL1, DDIT4, TP53I11, GPAA1, CD24, CRISPLD2, NDUFB1, UPK3B, PXDN, SAA2, PDPN, RPL35A, UCHL1, SPG21, OGT, ATF3, RAMP2, CA5B, SUMF1, S100A6, NT5DC2, COX7A2L, MCAM, S100B, COLEC12, C1S, GGH, ESYT1, S100A2, CXADR, KLK7, CLGN, TREM1, COX7B, EZR, MTHFD2, COX8C, LSM2, CST6, MDK, RPL7, FOSB, SERF2, NPC2, EVA1C, YME1L1, SMIM22, PRRG3, CCL8, MRPS18C, KLF10, SNX3, ATP5MK, BST1, SLCO2B1, GMPR, LMO7, SELENOW, HS6ST1, PLXND1, A1BG, NDUFB6, APH1A, CAVIN3, DDIT3, ITGA1, LUM
